Paper: PMC9749721
Source: Rummagene, which extracts columns of genes from supplementary tables. Genes are given as human symbols even where the study used another organism, and not in the table's order.

Column: dyac119_supplementary_data.pdf-16-symbol
Caption: were 95 877 significant SNPs (P <5e−8) identified in the GWAS of continuous IGF-1 (**Supplementary Figure S1**)  Click here for additional data file
Genes (27): LDHA, LEPR, CYP2C18, CRX, HMGA2, NOP53, SURF1, SULT2A1, CYP2C9, SAA1, VEGFA, MEIS3, NOC3L, PTPN5, TBC1D12, BSPH1, PLCE1, SAA4, TPRX1, TPRX2, OBP2B, HPS5, JAK1, GTF2H1, TSG101, BBC3, CYP2C8

Column: dyac119_supplementary_data.pdf-17-RAVER2
Caption: were 95 877 significant SNPs (P <5e−8) identified in the GWAS of continuous IGF-1 (**Supplementary Figure S1**)  Click here for additional data file
Genes (26): COX8C, ZSCAN29, ADAR, IGF2, UNC79, C2orf42, MLLT10, PCBP1, MEST, GON7, MAPDA, DNAJC6, UBR7, CDAN1, CHRNB2, UBE2Q1, LRRC57, INS, AK4, LCMT2, BTBD7, DGKB, PDE4D, TH, PAPPA2, INS-IGF2

Column: dyac119_supplementary_data.pdf-18-TUBGCP4
Caption: were 95 877 significant SNPs (P <5e−8) identified in the GWAS of continuous IGF-1 (**Supplementary Figure S1**)  Click here for additional data file
Genes (29): ADH4, MTARC1, TP53BP1, AKR1C2, GOLM2, CKMT1A, PDIA3, AKR1C4, ADH5, SLF2, DNAJB14, AKR1C3, PATL2, HYPK, CATSPER2, HLX, MAP1A, ADH6, ELL3, SPG11, FRMD5, PPIP5K1, MRPL43, PDE11A, STRC, EIF4E, ADH1B, METAP1, ADH1A

Column: dyac119_supplementary_data.pdf-19-SEMA4G
Caption: were 95 877 significant SNPs (P <5e−8) identified in the GWAS of continuous IGF-1 (**Supplementary Figure S1**)  Click here for additional data file
Genes (24): ARPC3, ZNF853, RSPH10B2, RSPH10B, IGFBP3, CCZ1B, CUX2, RAVER1, SFXN3, ICAM3, ZDHHC4, ICAM5, PMS2, ZGLP1, INTS15, ZNF12, LZTS2, SLC17A3, FDX2, CCZ1, H2BC1, SLC17A1, TYK2, PDZD7

Column: dyac119_supplementary_data.pdf-20-SLC17A2
Caption: were 95 877 significant SNPs (P <5e−8) identified in the GWAS of continuous IGF-1 (**Supplementary Figure S1**)  Click here for additional data file
Genes (28): H1-4, HFE, SDCCAG8, H2BC5, SORCS2, H4C8, H1-6, PAPPA, CEP97, SENP7, AKT3, TRIM38, HMGN4, PDE10A, H2AC6, GHSR, ABI3BP, H1-1, BTN2A2, H1-2, PCNP, H4C2, H4C3, FNDC3B, IMPG2, TRMT10C, BTN3A2, BTN3A1

Column: dyac119_supplementary_data.pdf-21-ASTN2
Caption: were 95 877 significant SNPs (P <5e−8) identified in the GWAS of continuous IGF-1 (**Supplementary Figure S1**)  Click here for additional data file
Genes (27): TRIM32, CBY1, CBR1, SETD4, RARS2, JOSD1, TAB1, CBR3, DMC1, FAM227A, RUNX1, SLC35A1, SUN2, DOP1B, ZNF292, TOMM22, C6orf163, GJB7, CFAP206, CGA, KCNJ4, TRIOBP, GTPBP1, SMIM8, KDELR3, DDX17, AKIRIN2

Column: dyac119_supplementary_data.pdf-22-RUNX1
Caption: were 95 877 significant SNPs (P <5e−8) identified in the GWAS of continuous IGF-1 (**Supplementary Figure S1**)  Click here for additional data file
Genes (27): ZDHHC18, HMGN2, GALR1, FOXO3, ARID1A, KDM4B, PARPBP, ERN1, AFG1L, H3-5, ARMC2, ADAP1, ARRDC5, SLC9A1, SFN, IGF1, PIGV, COX19, PPIL6, SUN1, WASHC3, GET4, MAP3K6, PRKAR1B, SETD4, TEX2, CBR1

Column: dyac119_supplementary_data.pdf-23-NUDC
Caption: were 95 877 significant SNPs (P <5e−8) identified in the GWAS of continuous IGF-1 (**Supplementary Figure S1**)  Click here for additional data file
Genes (29): FAHD1, MAPK8IP3, IGFALS, CSH1, KCNH6, MAP3K3, MRPS34, KDF1, CASKIN1, IFI6, CSH2, HAGH, STRADA, CRAMP1, TELO2, CD164L2, GH1, MEIOB, SPSB3, TENT5B, TMEM204, TRNP1, ADH1B, NME3, EME2, LIMD2, SYTL1, GH2, NUBP2

Column: dyac119_supplementary_data.pdf-24-CCDC47
Caption: were 95 877 significant SNPs (P <5e−8) identified in the GWAS of continuous IGF-1 (**Supplementary Figure S1**)  Click here for additional data file
Genes (28): PSMC5, BCL7C, ZNF768, RNF40, HSD3B7, SETD1A, CTF1, FUS, STX1B, PHKG2, PRR14, SMARCD2, CFAP119, PRSS53, ZNF668, FTSJ3, SCN4A, PRR29, TLCD3B, ORAI3, ITGAM, ITGAX, ZNF646, CSHL1, CD79B, DDX42, FBXL19, STX4

Column: dyac119_supplementary_data.pdf-25-RP11-
Caption: were 95 877 significant SNPs (P <5e−8) identified in the GWAS of continuous IGF-1 (**Supplementary Figure S1**)  Click here for additional data file
Genes (27): TRIM63, SSTR5, PYDC1, ZDHHC18, INSL4, PDIK1L, EXTL1, VKORC1, PRSS36, KAT8, GHR, SH3BGRL3, PRSS8, CNKSR1, PAFAH2, ARMC5, BCKDK, SLC30A2, FAM110D, JAK2, TGFB1I1, ZNF843, RIC1, MTFR1L, C1QTNF8, INSL6, RCL1

Column: dyac119_supplementary_data.pdf-26-SEPP1
Caption: were 95 877 significant SNPs (P <5e−8) identified in the GWAS of continuous IGF-1 (**Supplementary Figure S1**)  Click here for additional data file
Genes (28): XPNPEP3, MEI1, NSMAF, PHF5A, CCDC152, XRCC6, TOB2, ST13, ZC3H7B, PMM1, TEF, POLR3H, L3MBTL2, EP300, ACO2, CSDC2, RANGAP1, CCDC134, ZNF462, UBXN2B, DESI1, FBXO4, SDCBP, CYP7A1, SNU13, RBX1, SLC25A17, SREBF2

Column: dyac119_supplementary_data.pdf-27-TNFRSF13C
Caption: were 95 877 significant SNPs (P <5e−8) identified in the GWAS of continuous IGF-1 (**Supplementary Figure S1**)  Click here for additional data file
Genes (29): CENPM, DMGDH, PHETA2, ARSB, WBP2NL, ZC3H4, TTC34, SKI, JMY, AOPEP, FAAP20, NPAS1, ATRAID, RPL22L1, CYP2D6, SMDT1, ZFAT, SAE1, NAGA, TMEM160, HOMER1, SLC5A6, BHMT2, EIF5A2, SLC2A2, SEPTIN3, DHX34, CMIP, BHMT

Column: dyac119_supplementary_data.pdf-28-CAD
Caption: were 95 877 significant SNPs (P <5e−8) identified in the GWAS of continuous IGF-1 (**Supplementary Figure S1**)  Click here for additional data file
Genes (29): FEN1, GPN1, SNX17, CENPW, SPATA31H1, NAT2, BEST1, TMEM258, KRTCAP3, HINT3, TRPS1, TRIM54, CPSF7, GCKR, MYRF, IFT172, NRBP1, DAGLA, FADS1, FADS3, PGA5, ZNF512, PPM1G, FNDC4, FADS2, GTF3C2, ZNF513, EIF2B4, TMEM132A

Column: dyac119_supplementary_data.pdf-29-B3GAT3
Caption: were 95 877 significant SNPs (P <5e−8) identified in the GWAS of continuous IGF-1 (**Supplementary Figure S1**)  Click here for additional data file
Genes (29): STAG1, HNF1A, PCCB, DDX56, MSL2, MAS1, ACAT2, OASL, MLEC, SPPL3, TMED4, C12orf43, H2AZ2, COQ5, ACADS, SLC35G2, LPA, SLC22A3, UNC119B, ZMIZ2, NCK1, IL20RB, JADE2, SLC22A2, PPIA, MRPL18, PPP2R3A, ANK3, CFAP251

Column: dyac119_supplementary_data.pdf-30-CRNKL1
Caption: were 95 877 significant SNPs (P <5e−8) identified in the GWAS of continuous IGF-1 (**Supplementary Figure S1**)  Click here for additional data file
Genes (23): TCEA2, NFAT5, OPRL1, WWP2, SOX18, CLEC18A, EXOSC6, NQO1, ARL15, CHMP2B, CLEC18C, CGGBP1, ST3GAL1, CMIP, CFAP61, HTR1F, RGS19, ZNF512B, LKAAEAR1, NOB1, PDPR, INSM1, C3orf38
